Paper: PMC10953375
Gene lists read by software from the paper's tables and supplementary files (Rummagene). Names were converted to human gene symbols, whatever the organism studied; row order is not kept.

Column: JNC-166-705.nxml-TABLE_2-SNP_position
Genes (8): AKTIP ASPH DCTN5 GLMP IL18RAP LPIN2 SIDT2 SMG5

Column: JNC-166-705.nxml-TABLE_3-SNP_position
Genes (7): DDIT4 MCCC1 PCMTD2 PLEKHA8 PRPF18 PSMB2 WDR46

Column: JNC-166-705.nxml-TABLE_5-SNP_position
Genes (8): AKIRIN1 CD59 DOK2 LTAP1 MBOAT2 PLAA UFSP2 ZBTB18
